Source: Rummagene, which extracts columns of genes from supplementary tables. Genes are given as human symbols even where the study used another organism, and not in the table's order.

Genes (19): WTAP YTHDF3 YTHDC1 ZCCHC4 ALKBH3 ZC3H13 LRPPRC METTL5 METTL14 METTL3 SND1 FTO METTL16 YTHDC2 ALKBH5 HNRNPA2B1 FMR1 YTHDF1 YTHDF2
Column: 12967_2024_Article_5500.nxml-Table_1-Regulator

Genes (13): FTO YTHDF1 METTL3 RBM15 YTHDF3 ALKBH5 IGF2BP1 ZC3H13 WTAP IGF2BP2 METTL14 HNRNPC IGF2BP3
Column: 12967_2024_Article_5500.nxml-Table_3-m6A_regulators

Paper: PMC11288061
